Paper: PMC12714578 (part 3 of 4)
Gene lists read by software from the paper's tables and supplementary files (Rummagene). Names were converted to human gene symbols, whatever the organism studied; row order is not kept.

Column: 41586_2025_9579_MOESM4_ESM.xlsx-Suppl_Tab_S7-gene_name
Genes (2238): AAAS, AADAC, AAR2, ABCA13, ABCA8, ABCB8, ABCC9, ABCF2-H2BK1, ABCF3, ABHD3, ABL1, ACAD9, ACO1, ACRBP, ACSBG2, ACSL3, ACSM3, ACSM4, ACSS1, ACSS3, ACTA1, ACTL6A, ACTL7A, ACTN1, ACTN4, ACTR5, ACTR8, ADAD2, ADAM33, ADAM7, ADAMTS13, ADAMTS15, ADAMTS17, ADAMTS19, ADAMTS3, ADAMTSL1, ADARB2, ADCY1, ADCY4, ADCY5, ADCY8, ADGB, ADGRB1, ADGRB2, ADGRB3, ADGRL1, ADH4, ADNP, ADSS2, ADTRP, AFDN, AFF1, AFF4, AFP, AGBL1, AGPAT4, AGPS, AGRN, AHCYL2, AHDC1, AKAP10, AKAP9, AKNA, AKT1, ALCAM, ALDH2, ALG2, ALG8, ALK, ALX4, AMBP, AMBRA1, AMMECR1L, AMOTL1, AMPH, ANAPC15, ANAPC2, ANK1, ANK2, ANK3, ANKMY1, ANKRD11, ANKRD12, ANKRD13A, ANKRD17, ANKRD2, ANKRD44, ANKRD52, ANO5, ANO7, ANO9, ANP32A, ANXA9, AP1G1, AP1G2, AP2A2, AP4E1, AP4M1, APBB1, APH1A, APMAP, APP, AQP10, AQR, ARFGAP1, ARFGEF1, ARHGAP15, ARHGAP20, ARHGAP22, ARHGAP30, ARHGAP32, ARHGAP35, ARHGAP45, ARHGDIB, ARHGEF12, ARHGEF17, ARHGEF18, ARHGEF2, ARHGEF40, ARHGEF7, ARID1A, ARID1B, ARID2, ARID4A, ARID4B, ARL15, ARMC2, ARMH3, ARRDC1, ASAP2, ASAP3, ASB17, ASB4, ASCC1, ASCC3, ASF1A, ASH1L, ASH2L, ASNS, ASPDH, ASPH, ASPM, ASPN, ASTL, ASXL1, ASXL3, ATG13, ATG16L2, ATM, ATOH7, ATP10D, ATP13A2, ATP13A3, ATP1A1, ATP1B1, ATP2A3, ATP2B1, ATP6V1H, ATP7B, ATP8B4, ATP9A, ATR, ATRN, ATRNL1, ATXN1, ATXN1L, ATXN2, ATXN7L3, ATXN7L3B, AURKAIP1, AUTS2, AVL9, AXIN1, AXL, B3GNT2, B4GALNT1, BAZ1A, BAZ1B, BAZ2B, BBS2, BBS9, BCAR1, BCAS3, BCL11A, BCL11B, BCL3, BCL7C, BCL9, BCS1L, BDP1, BICD2, BICRA, BIRC3, BIRC6, BLTP1, BLTP2, BMP1, BMPR2, BNC2, BNIP1, BPIFA1, BPIFA3, BPIFB2, BPNT2, BPTF, BRCA1, BRCA2, BRD4, BRD8, BRF1, BRINP2, BRINP3, BRPF1, BRSK1, BRSK2, BRWD1, BSG, BST2, BTAF1, BTBD16, BTBD8, BTBD9, BTN1A1, BTNL8, BTRC, BZW1, C10orf88, C1orf185, C1orf198, C20orf173, C2CD5, C3AR1, C5, C8G, C9orf72, CAB39, CABP4, CACNA1A, CACNA1C, CACNA1E, CACNA1H, CACNA2D3, CACNA2D4, CACTIN, CADM3, CADPS, CALHM3, CAMK2A, CAMK2B, CAMSAP1, CAMTA1, CAMTA2, CAPN12, CAPN13, CAPN14, CAPN2, CAPN5, CAPN8, CAPNS1, CAPRIN1, CAPS2, CAPZB, CARD14, CARMIL1, CARMIL2, CASP8AP2, CASP9, CASZ1, CATSPER1, CBL, CBR1, CBR3, CBX4, CC2D1A, CCDC146, CCDC166, CCDC170, CCDC171, CCDC30, CCDC39, CCDC50, CCDC88B, CCDC88C, CCDC91, CCM2L, CCNF, CCNJL, CCPG1, CCS, CCT7, CD14, CD163L1, CD19, CD1C, CD276, CD63, CDC25A, CDC40, CDC42BPB, CDC42BPG, CDC42EP4, CDC50A, CDCA7, CDH12, CDH13, CDH18, CDH19, CDH26, CDIN1, CDK13, CDK18, CDKN1C, CDKN2AIP, CDKN3, CDON, CEACAM19, CELF4, CELSR2, CELSR3, CEP104, CEP120, CEP128, CEP152, CEP162, CEP192, CEP290, CEP57, CEP57L1, CEP85L, CEP95, CFAP119, CFAP184, CFAP210, CFAP410, CFAP43, CFAP61, CFAP70, CFAP74, CFAP97, CGN, CHAF1A, CHAMP1, CHCHD4, CHD1, CHD2, CHD3, CHD6, CHD7, CHD8, CHD9, CHIC2, CHML, CHMP7, CHST10, CHST14, CHTF18, CIB4, CIC, CIITA, CILP, CIMIP2C, CIROZ, CISD3, CIT, CKAP5, CKB, CLASP2, CLCA2, CLEC3A, CLIP4, CLK2, CLPTM1, CLSTN3, CLTC, CNDP1, CNGB3, CNKSR1, CNOT1, CNOT2, CNOT3, CNPPD1, CNST, CNTN5, CNTNAP1, CNTNAP2, CNTNAP5, CNTRL, COBL, COCH, COL11A1, COL12A1, COL13A1, COL16A1, COL17A1, COL1A1, COL20A1, COL21A1, COL23A1, COL26A1, COL27A1, COL28A1, COL2A1, COL3A1, COL4A1, COL4A2, COL5A3, COL6A2, COL6A3, COL6A6, COL7A1, COL9A2, COMMD1, COPB2, COPS4, COPS6, COQ8A, COQ8B, CPAMD8, CPB2, CPD, CPE, CPNE3, CPNE8, CPSF3, CPSF4L, CPSF7, CRACD, CRB1, CRB2, CREBBP, CRHBP, CRISP2, CRISPLD1, CRK, CROCC, CRPPA, CRTC1, CRYBG1, CSDE1, CSMD1, CSMD2, CSMD3, CSNK1A1L, CSNK2A1, CSPP1, CSTF2T, CTBP2, CTCF, CTH, CTNNA2, CTNNA3, CTNNB1, CTNND2, CTR9, CTSW, CTSZ, CTXN3, CUBN, CUL1, CUL2, CUL3, CUL9, CUX1, CUX2, CUZD1, CXCL2, CXXC5, CYB561D2, CYFIP2, CYP19A1, CYP4F2, CYRIA, DAAM1, DAB2IP, DACT1, DAGLA, DAPK1, DARS1, DAZAP1, DBN1, DCAF5, DCC, DCDC1, DCDC2, DCDC2B, DCLK1, DCP1A, DCTN2, DCUN1D4, DDX21, DDX24, DDX31, DDX42, DDX54, DDX60, DEAF1, DENND4A, DENND4C, DENND5A, DENND6A, DERL2, DGAT2, DGUOK, DHRS3, DHX16, DHX29, DHX37, DHX57, DIAPH1, DICER1, DIP2A, DLG1, DLG4, DLGAP1, DLGAP4, DLL1, DLL4, DMBT1, DMPK, DMWD, DNAH10, DNAH12, DNAH17, DNAH2, DNAH3, DNAH6, DNAH7, DNAI1, DNAI3, DNAJA1, DNAJB5, DNAJC1, DNAJC13, DNAJC17, DNAJC21, DNAJC5, DNM2, DNM3, DNMBP, DNMT1, DNMT3A, DNMT3L, DNPEP, DOCK1, DOCK2, DOCK3, DOCK4, DOCK6, DOCK7, DOCK8, DOLPP1, DONSON, DOP1A, DOP1B, DPF2, DPP10, DPP6, DPPA5, DPY19L3, DR1, DRAP1, DRC11, DSC1, DSCAM, DSCAML1, DST, DTWD2, DTX3L, DTYMK, DUOX1, DUOXA1, DUS1L, DUS3L, DUSP16, DYNC1H1, DYNC1LI2, DYNC2H1, DYRK1A, DYSF, EAF1, EBAG9, EBF1, EBF3, ECE1, ECEL1, ECHS1, ECM2, ECPAS, ECRG4, ECT2, EDRF1, EEF2, EFCAB8, EFHC1, EFTUD2, EGF, EGLN1, EHBP1, EHBP1L1, EHMT1, EIF2AK1, EIF2AK2, EIF2AK4, EIF2B4, EIF2B5, EIF3B, EIF3G, EIF4E3, ELL, ELL2, ELOC, EML6, EMSY, EMX1, ENO3, ENTPD4, ENTPD6, EP400, EPB41L3, EPB41L4A, EPB41L4B, EPC1, EPCAM, EPHA10, EPHA4, EPHB2, EPHX2, EPN3, EPRS1, ERBB2, ERBB3, ERBIN, ERCC2, ERCC4, ERCC6, ERF, ESRP1, ETF1, ETS1, ETV2, EVC2, EVX1, EXD3, EXOC3, EXOC6, EXT1, EXTL1, EXTL3, EYA1, EZR, F13A1, F2, FAAP100, FADS3, FAM117B, FAM135A, FAM149A, FAM168B, FAM171A1, FAM177A1, FAM181A, FAM184A, FAM193B, FAM194C, FAM221A, FAM91A1, FAN1, FANCD2, FANCE, FANCL, FAT1, FAT3, FBH1, FBN1, FBN2, FBXL19, FBXL2, FBXO11, FBXO16, FBXO38, FBXO42, FBXO8, FBXW10, FBXW11, FBXW5, FCER1G, FCGRT, FCRL3, FCRL6, FCSK, FERRY3, FGB, FGF14, FGFR1, FHOD1, FIGN, FILIP1L, FKBP15, FLT1, FLT4, FMC1-LUC7L2, FMN2, FMO2, FN1, FNDC10, FOCAD, FOXG1, FOXH1, FOXO1, FOXP1, FOXP2, FOXP4, FPGT-TNNI3K, FREM3, FRK, FRMD4B, FRY, FRYL, FSHR, FUBP3, FURIN, FXYD5, G3BP1, G3BP2, GABARAPL2, GABBR1, GABRA4, GADD45G, GAK, GALNT14, GALNT16, GALNT17, GALNT2, GALNT3, GALNTL5, GALR2, GANAB, GAPVD1, GAREM1, GARNL3, GARS1, GART, GATA4, GATAD2A, GATAD2B, GBE1, GBP2, GCC2, GCM1, GDA, GDAP1L1, GDF11, GEMIN2, GFOD2, GGA3, GGNBP2, GIGYF1, GIGYF2, GKN2, GLDC, GLI3, GLIPR1L2, GLIS3, GLRB, GLTP, GLYAT, GLYR1, GMIP, GMPPA, GNAO1, GNAS, GNAT1, GOLGA2, GOLGA5, GOLGA6L2, GOLGA7, GOLGB1, GOLM1, GOLM2, GPAA1, GPBP1, GPC5, GPR137, GPRC5B, GPRC5C, GPT, GRAMD1B, GRAMD2B, GRIA2, GRID2IP, GRIK1, GRIK2, GRIN2A, GRIN2B, GRIN2C, GRM1, GRM2, GRM8, GRN, GSDMC, GSG1, GSK3B, GSTA2, GTF2I, GTF3C1, GTPBP8, GUCY1A2, GUCY2D, GVQW3, GZMA, H4C6, H4C8, HACD3, HACD4, HACE1, HACL2, HAO1, HAUS3, HBB, HCRTR1, HCRTR2, HDAC11, HDAC4, HDAC5, HDIP1, HDLBP, HEATR5B, HECTD1, HECTD4, HECW1, HERC1, HFE, HFM1, HGF, HGFAC, HHAT, HIP1, HIP1R, HIPK4, HIVEP2, HIVEP3, HJURP, HK1, HMGCS2, HMGN2, HNRNPD, HNRNPK, HNRNPM, HNRNPU, HPS6, HS3ST4, HSF1, HSPA13, HSPG2, HTN1, HTR3A, HTR3D, HTR6, HUNK, HYAL4, HYOU1, IARS2, IBSP, ICE1, IFI44L, IFT172, IFT88, IGDCC4, IGF1R, IGF2BP1, IGF2BP2, IGF2R, IGFBP2, IGFL4, IGSF10, IK, IKZF5, IL27, IL38, ILF2, ILK, INAVA, ING3, INO80, INPP4A, INPP5B, INPPL1, INSR, INTS1, INTS14, INTS2, INTS3, INTS4, INTS5, INTS6, INTS7, IPO13, IQGAP1, IQGAP2, IQGAP3, IQSEC1, IQUB, IREB2, IRF2BPL, ITCH, ITFG1, ITGA2, ITGA2B, ITGA3, ITGA5, ITGA7, ITGAE, ITGAX, ITGB1BP1, ITGB5, ITGB6, ITIH5, ITPKB, ITPR1, ITPR3, ITPRID2, ITPRIPL1, ITPRIPL2, ITSN2, IZUMO4, JADE1, JADE2, JAG1, JAKMIP1, JMJD1C, KALRN, KANSL1, KARS1, KAT14, KAT2B, KAT6A, KAT6B, KAT7, KATNAL2, KAZN, KBTBD3, KCNA1, KCNA3, KCNB1, KCNMA1, KCNQ5, KCNU1, KCP, KCTD19, KCTD5, KDM1A, KDM1B, KDM3A, KDM4B, KDM5A, KDM5B, KDM6B, KDR, KHSRP, KIAA0232, KIAA0319, KIAA0825, KIAA1958, KIDINS220, KIF11, KIF13B, KIF16B, KIF21B, KIF24, KIF26B, KIF2A, KIF3A, KIF5B, KIF7, KIFC3, KIRREL1, KIZ, KLF6, KLHDC10, KLHL7, KLK10, KLK5, KMT2A, KMT2B, KMT2C, KMT2D, KMT2E, KMT5B, KPNA1, KRI1, KRR1, KRT26, KYAT3, KYNU, LAMA5, LAMB4, LAMC3, LARP1, LARP1B, LARP4B, LARP7, LARS1, LCT, LDHC, LDLRAD1, LDLRAD2, LEO1, LGI1, LGR4, LHX2, LILRB2, LIPI, LLGL2, LMBRD2, LMLN, LMNB1, LMNTD1, LMNTD2, LMO7, LMTK2, LNX2, LONP1, LONRF2, LOXHD1, LOXL1, LOXL3, LPA, LPCAT4, LPGAT1, LRBA, LRFN4, LRP1, LRP10, LRP1B, LRP2, LRP4, LRPPRC, LRRC27, LRRC40, LRRC72, LRRC74A, LRRFIP1, LRRFIP2, LRRIQ1, LRRIQ3, LRRIQ4, LRRTM2, LSM3, LTBP1, LTC4S, LTN1, LUC7L, LYPD5, LYST, LZTS2, MAB21L3, MACF1, MAD1L1, MAGI1, MAN1A1, MAN2A1, MAP1B, MAP2, MAP2K4, MAP3K1, MAP3K12, MAP3K5, MAP3K6, MAP4K4, MAPK15, MAPK8IP3, MAPKAP1, MAPKAPK3, MAPKBP1, MARCHF6, MARF1, MARK2, MARVELD1, MASP2, MAST1, MAST4, MBD5, MBNL1, MBTD1, MBTPS1, MCC, MCHR2, MCM6, MCMDC2, MCPH1, MCTP2, MDC1, MDN1, ME2, ME3, MEAF6, MED12L, MED13, MED13L, MED16, MED23, MED24, MED25, MED8, MEF2C, MEGF10, MEIS1, MEIS2, MEMO1, MEPE, MERTK, METTL22, METTL26, METTL27, METTL3, MEX3B, MEX3C, MGA, MGAM, MGAT5, MIA2, MIB1, MICALL2, MICU1, MIDN, MIER3, MINPP1, MIS12, MIS18BP1, MKNK1, MKS1, MLXIP, MMAA, MME, MMP27, MMS19, MOBP, MON2, MORC1, MORC3, MPHOSPH8, MPL, MPLKIP, MPND, MPP7, MPZ, MRC2, MRE11, MROH1, MROH2B, MRPL22, MRPL32, MRPL35, MSH2, MSL1, MSRA, MST1R, MTBP, MTDH, MTERF1, MTFMT, MTHFD1L, MTMR12, MTMR2, MTMR4, MTMR9, MTPAP, MTUS1, MUC16, MYBPC1, MYBPC2, MYBPH, MYCL, MYCN, MYH10, MYH11, MYH4, MYH6, MYH7B, MYL11, MYL6B, MYLK3, MYO18A, MYO1A, MYO1C, MYO1D, MYO1E, MYO1F, MYO3A, MYO5A, MYOC, MYOM2, MYORG, MYPN, MYRF, MYRIP, MYSM1, MYT1L, N4BP2, N4BP2L1, NAA15, NALCN, NAPG, NAPRT, NARS1, NAT10, NAXD, NBAS, NBEA, NBEAL2, NCAM2, NCAPD2, NCAPG, NCAPG2, NCBP3, NCKAP1, NCKAP1L, NCKAP5, NCLN, NCOA1, NCOA6, NCOR1, NDST4, NDUFS1, NEB, NECAP2, NEGR1, NEK3, NEMP1, NEO1, NEXN, NF1, NFASC, NFATC1, NFIA, NFIB, NFIL3, NFIX, NFX1, NGLY1, NIBAN2, NIN, NINL, NIPBL, NIT2, NKX2-1, NLGN2, NLRP1, NLRP12, NLRP2, NMBR, NME9, NMI, NNT, NOBOX, NOL11, NOL3, NOL4, NOL4L, NOL6, NOL9, NOM1, NOP14, NOS3, NOTCH1, NOTCH2, NOTUM, NOXO1, NPAS1, NPAT, NPC1L1, NPHS1, NR2F1, NR2F6, NR3C2, NR4A1, NRG4, NRSN2, NRXN1, NRXN3, NSD1, NSD2, NSD3, NSMCE1, NT5C2, NT5DC4, NUAK1, NUB1, NUCKS1, NUCLEOLIN, NUDT6, NUFIP1, NUP205, NUP85, NUS1, NVL, NXPE4, OBI1, ODAD2, ODC1, OGA, OGFOD2, OLFML2B, OMA1, OPA1, OR9A2, ORC1, ORC3, OS9, OSBP, OSBPL3, OTOGL, OTOP2, OTUD6B, OTUD7A, OTX2, OVCH2, OXCT1, OXR1, P2RX1, P2RX7, P3H2, PABPC1L, PACRG, PACS1, PADI1, PADI3, PAF1, PAFAH1B2, PAFAH1B3, PAK1IP1, PALB2, PANK2, PAPPA2, PARD3B, PARK7, PATJ, PAX3, PAX8, PAXBP1, PAXX, PBX1, PBXIP1, PCBP2, PCDH1, PCGF2, PCLO, PCM1, PCNT, PCNX2, PCNX3, PCNX4, PCSK5, PCSK6, PDCD5, PDCD6IP, PDE10A, PDE11A, PDE1B, PDE6B, PDGFC, PDGFRA, PDHB, PDK1, PDLIM4, PDXK, PDZD2, PDZD7, PER1, PER2, PEX5, PFKP, PFN2, PGAM5, PGAP1, PGLYRP2, PGM5, PHACTR1, PHACTR3, PHF12, PHF2, PHF20, PHF20L1, PHF21A, PHF24, PHLDB1, PHLPP2, PHRF1, PIAS2, PIEZO1, PIEZO2, PIK3R1, PIKFYVE, PINK1, PITPNA, PITRM1, PKD1, PKD1L1, PKHD1, PKN2, PKP2, PKP3, PKP4, PLA2G15, PLA2G4F, PLA2R1, PLAAT3, PLB1, PLCB3, PLCB4, PLCG1, PLD1, PLD3, PLEC, PLEK, PLEK2, PLEKHA5, PLEKHB2, PLEKHH2, PLG, PLPP6, PLPPR4, PLVAP, PLXNA2, PLXNB1, PLXND1, PMEL, PMM2, PMPCB, PNISR, PNKP, PNLIP, PNN, PNPLA7, POGZ, POLD1, POLE2, POLM, POLQ, POLR3A, POSTN, POU3F3, PPARGC1A, PPFIA2, PPFIBP1, PPIL6, PPM1D, PPM1L, PPP1R12A, PPP1R17, PPP1R1A, PPP1R21, PPP2CA, PPP2R2A, PPP3CA, PPP3CC, PPP4R1, PPP6R3, PPRC1, PRAG1, PRDM10, PRDM2, PRDX6, PREP, PREX2, PRICKLE2, PRIMPOL, PRKAR1A, PRKCZ, PRKG2, PRMT3, PRMT7, PRP4K, PRPF38B, PRPF39, PRPF40A, PRPF8, PRR12, PRRC2A, PRRT1, PRSS12, PRSS16, PRSS22, PRSS23, PRSS38, PSD2, PSMC2, PSMD11, PSMD12, PSMD6, PSMD8, PSME2, PTAR1, PTCH1, PTCHD4, PTEN, PTGR1, PTK2B, PTK7, PTMS, PTPN13, PTPN14, PTPN21, PTPN22, PTPN3, PTPN4, PTPRB, PTPRC, PTPRD, PTPRE, PTPRJ, PTPRR, PTPRS, PTPRZ1, PUF60, PUM1, PUM2, PURA, PWWP3A, PYHIN1, PYY, QRICH1, QRICH2, QSER1, RAB11FIP1, RAB11FIP2, RAB1A, RAB27A, RAB28, RAB34, RAB35, RAB3GAP1, RAB6A, RAB6B, RABGAP1, RABGAP1L, RAC1, RAD21L1, RAD51AP2, RAD54L, RAI1, RALGAPA2, RALGAPB, RANBP17, RANBP9, RANGRF, RAP1B, RAP2B, RAPGEF1, RAPGEF2, RAPGEF3, RAPGEF4, RAPGEF5, RARG, RASA3, RASAL1, RASAL3, RASGRF2, RASGRP1, RASSF2, RASSF7, RASSF8, RBBP5, RBBP8, RBFOX3, RBL1, RBL2, RBM19, RBM22, RBM28, RBM48, RBMS1, RBPMS, RC3H1, RCHY1, RCOR3, RDX, RECK, REEP2, RELN, REM1, RER1, RERE, RESF1, RET, REXO1, RFX3, RFX7, RFX8, RFXANK, RGP1, RGS14, RGS2, RGS22, RGS7, RGSL1, RHOV, RIMOC1, RIMS2, RINT1, RIPK1, RIPOR3, RMDN3, RNF112, RNF135, RNF175, RNF19B, RNF212B, RNF213, RNF217, RNF220, RNF38, ROBO1, ROBO2, ROBO3, ROBO4, ROCK1, RORA, RORB, ROS1, RPAP1, RPE65, RPH3A, RPL11, RPL12, RPL13A, RPS16, RPS20, RPS3A, RPS6KA2, RPUSD1, RRAGA, RRBP1, RRM1, RRP1, RSPO3, RTKN, RTN1, RTN3, RTN4, RTN4RL2, RUFY3, RUFY4, RUNDC1, RUNDC3B, RUNX1T1, RUNX2, RXRB, RXYLT1, RYR1, RYR2, RYR3, S1PR2, SACS, SALL3, SAMD4A, SAMHD1, SAP130, SAP30, SATB1, SATB2, SBF2, SBSPON, SCAF1, SCAF4, SCARA3, SCARB1, SCARB2, SCGN, SCLT1, SCN1A, SCN2A, SCN4A, SCN7A, SCN8A, SCNN1D, SCRIB, SCRN2, SCUBE2, SCUBE3, SDCCAG8, SDK1, SDR42E1, SEC11A, SEC14L1, SEC24B, SEC24C, SEC31A, SECISBP2, SECISBP2L, SELENOP, SELL, SELP, SELPLG, SEMA3D, SEMA4F, SEMA6A, SEMA6B, SEMA6D, SENP2, SENP6, SERINC5, SERPINA10, SERPINB7, SERPINB9, SERPINC1, SERPINE3, SERPINI1, SESN3, SET, SETBP1, SETD1A, SETD1B, SETD2, SETD5, SETD7, SF3B1, SFPQ, SGPP2, SGSM2, SH2D4A, SH3D19, SH3PXD2B, SH3TC2, SHANK2, SHE, SHFL, SHH, SHISA9, SHISAL2B, SHPRH, SHQ1, SIDT2, SIGLEC12, SIGLEC8, SIN3A, SIPA1, SIPA1L1, SIPA1L3, SIX2, SKI, SKIC3, SKIDA1, SKP2, SLAIN1, SLC10A1, SLC12A2, SLC12A3, SLC12A6, SLC12A7, SLC15A3, SLC16A3, SLC17A2, SLC22A14, SLC22A8, SLC22A9, SLC25A30, SLC25A31, SLC25A37, SLC26A4, SLC26A7, SLC28A1, SLC29A1, SLC29A3, SLC29A4, SLC2A1, SLC2A10, SLC30A6, SLC34A3, SLC35A4, SLC35A5, SLC35B4, SLC35D4, SLC35E3, SLC35F5, SLC35G1, SLC36A4, SLC37A4, SLC38A7, SLC39A6, SLC39A8, SLC3A2, SLC44A4, SLC45A1, SLC4A1, SLC4A10, SLC4A11, SLC6A1, SLC6A5, SLC6A9, SLC7A7, SLC7A8, SLC8A2, SLF1, SLMAP, SLTM, SLU7, SLX4, SMAD6, SMAP2, SMARCAL1, SMARCC2, SMARCD1, SMARCD2, SMG9, SMPD2, SMURF2, SMYD2, SNAP25, SNAP91, SNAPC4, SNRNP70, SNTA1, SNX11, SNX22, SOBP, SOCS7, SORCS3, SORL1, SOX11, SOX2, SOX5, SOX6, SOX9, SP140, SPAG6, SPARCL1, SPATA2, SPATA21, SPATA2L, SPC25, SPDYC, SPEG, SPEN, SPG11, SPHK2, SPMAP2L, SPOP, SPOUT1, SPRED2, SPRY2, SPRYD3, SPTAN1, SPTB, SPTBN1, SPTBN4, SRCIN1, SRGAP1, SRP54, SRP68, SRPK2, SRPRA, SRRM2, SRRM3, SRRT, SRSF11, SSH2, SSR2, SSRP1, ST3GAL2, ST3GAL6, ST6GALNAC2, STAB1, STAP1, STARD10, STARD9, STAT4, STAT6, STAU1, STK32A, STK4, STKLD1, STMN4, STOML1, STOX2, STRIP1, STRN, STT3B, STX8, STXBP1, STXBP6, SUCLG2, SUFU, SULT1A1, SULT1B1, SUMO2, SUN1, SUPT6H, SUZ12, SVEP1, SVIL, SWT1, SYCP2, SYN2, SYNE1, SYNE2, SYNE4, SYNGAP1, SYNJ2, SYT14, SYT7, SYTL1, SYTL3, SZT2, TAB2, TACC2, TADA2A, TAF1C, TAF2, TAF3, TAF4, TAF5, TAF9, TANC2, TANK, TAOK1, TAOK3, TAPBP, TARS2, TBC1D1, TBC1D19, TBC1D2, TBC1D23, TBC1D4, TBC1D9B, TBCK, TBK1, TBL1XR1, TBL3, TBPL2, TBR1, TBX3, TCERG1, TCF12, TCF24, TCF4, TCF7, TCF7L2, TCIRG1, TCP11, TEC, TEDC2, TEK, TENM2, TENM4, TEP1, TERF2, TESK1, TET2, TET3, TEX14, TFAP2C, TFR2, TFRC, TG, TGFB2, TGFBR3L, TGM1, TGM6, TGM7, THAP10, THBS4, THRB, THSD7A, THUMPD1, TICRR, TINAGL1, TLE3, TLE4, TLK2, TLN2, TMC4, TMED7-TICAM2, TMEM116, TMEM131, TMEM132A, TMEM147, TMEM14C, TMEM165, TMEM39B, TMEM45A, TMEM67, TMEM98, TMPRSS7, TNC, TNFRSF19, TNFRSF21, TNFRSF25, TNFRSF8, TNFSF8, TNKS, TNNI1, TNPO3, TNRC6A, TNXB, TOMM20L, TOMM7, TOP1MT, TOP2B, TOPAZ1, TP53BP1, TP53I13, TPO, TPR, TRA2A, TRAF7, TRAPPC11, TRAPPC14, TRAPPC9, TRARG1, TRERF1, TRH, TRIM11, TRIM23, TRIM25, TRIM3, TRIM37, TRIM38, TRIM41, TRIM66, TRIM71, TRIM8, TRIML1, TRIO, TRIP11, TRIP12, TRMT11, TRMT1L, TROAP, TRPA1, TRPC4, TRPM5, TRPM6, TRPM7, TRPS1, TRPV2, TSC1, TSC2, TSEN2, TSHZ3, TSLIG3A, TSPAN15, TSPAN17, TSPAN33, TSPEAR, TSSC4, TTBK1, TTC12, TTC17, TTC21B, TTC31, TTC9C, TTK, TTLL10, TTLL4, TTN, TTPAL, TTYH2, TUB, TUBB4B, TUSC1, TUT7, TXLNB, TXNDC11, TXNRD1, TYW5, UACA, UBA2, UBA6, UBAP2L, UBE2G1, UBE2H, UBE3C, UBN2, UBR3, UBR4, UBR5, UBTF, UCKL1, UGGT1, ULK1, UNC119B, UNC13C, UNC13D, UNC5A, UNC5B, UNC80, UQCRC2, URB1, UROC1, USF3, USHBP1, USO1, USP14, USP33, USP34, USP36, USP4, USP44, USP45, USP53, USP7, USP8, UTP3, UTP4, UTP6, UVSSA, VAPA, VARS1, VARS2, VAV1, VAV3, VCL, VCP, VCPIP1, VDR, VEGFA, VEZF1, VIP, VIRMA, VLDLR, VMA22, VPS13A, VPS13B, VPS13C, VPS13D, VPS39, VPS52, VSTM2L, VWCE, VWF, WAC, WAPL, WASF3, WASHC3, WASHC4, WBP4, WDFY3, WDHD1, WDR17, WDR20, WDR26, WDR3, WDR41, WDR48, WDR6, WFS1, WTIP, WWC1, WWP2, XAB2, XDH, XKR6, XPNPEP1, XPO4, XRCC1, XXYLT1, YAP1, YEATS2, YJU2, YLPM1, YME1L1, YY1, ZBED11, ZBED8L, ZBTB1, ZBTB10, ZBTB14, ZBTB18, ZBTB20, ZBTB34, ZBTB45, ZBTB7A, ZC3H13, ZC3H14, ZC3H7A, ZC3H8, ZCCHC2, ZDBF2, ZDHHC14, ZEB2, ZFAND5, ZFHX2, ZFHX3, ZFHX4, ZFP14, ZFP2, ZFP36L1, ZFP36L2, ZFP64, ZFPL1, ZFPM1, ZIC1, ZKSCAN5, ZMIZ1, ZMYM2, ZMYND11, ZMYND8, ZNF121, ZNF148, ZNF211, ZNF229, ZNF236, ZNF24, ZNF250, ZNF292, ZNF335, ZNF366, ZNF385C, ZNF396, ZNF423, ZNF451, ZNF462, ZNF521, ZNF560, ZNF574, ZNF598, ZNF605, ZNF609, ZNF618, ZNF638, ZNF644, ZNF699, ZNF700, ZNF775, ZNF821, ZNF827, ZNF831, ZNF852, ZP4, ZPBP2, ZRANB3, ZSCAN5A, ZSWIM2, ZSWIM4, ZSWIM5, ZSWIM6, ZWINT

Column: 41586_2025_9579_MOESM4_ESM.xlsx-Suppl_Table_S9-ensembl_gene_id; 41586_2025_9579_MOESM4_ESM.xlsx-Suppl_Table_S9-gene_name
Genes (52): ADGRV1, ARHGAP35, ASXL1, BCLAF1, C1orf56, CELSR1, CHD2, CIMIP4, CLPX, COPS3, CTSG, DLGAP4, ELL2, ETNK2, EYS, FBXO41, G3BP1, GRHL3, GRIK2, GRIN2A, HIVEP2, HNRNPR, IFT172, LCT, LPCAT2, LRRC36, MARK2, MINDY2, MMP27, MYO5A, NBEA, NEDD9, NF1, PHF21A, PHLDB1, POU1F1, PRCP, RAB5C, RALGAPB, RGS14, RYR2, SCN1A, SCN8A, SCYL1, SHANK1, SNAP25, SUDS3, SYNGAP1, VPS37A, WAC, ZFHX2, ZNFX1

Column: 41586_2025_9579_MOESM4_ESM.xlsx-Suppl_Table_S10-ensembl_gene_id
Genes (144): ABCC3, ABI1, ACBD3, ADCY8, AGPAT5, AMBRA1, ANK2, ASXL1, ATP6V0D2, BAG6, BRD8, CA13, CARD14, CATSPERG, CCSER1, CD1C, CDC27, CDK13, CHAMP1, CHAT, CHD7, COL15A1, COL4A3, COPB2, CREBBP, CSMD3, CTNNB1, CTNNBIP1, CTR9, CUL3, CYP2C9, DARS1, DENND2B, DNM1L, DOCK3, DYNC1LI1, EDNRA, EEA1, ELL2, ELN, EP400, EVC2, EVX1, FAT2, FCAR, FEZ1, FMNL1, FOXM1, FRY, GATA4, GATA6, GET3, GLT1D1, GREB1L, GRIK5, GTPBP4, HDAC7, HK1, IL11, INPP5F, IQCB1, ITPRID1, JAG1, KCNJ5, KDM5B, KLF2, KMT2D, LCP1, LHX2, LIG1, MAP3K19, MAVS, MCFD2, MEA1, MED20, MKRN2, MX1, MYH6, NAA15, NIN, NOD1, NOTCH1, NR2F2, NSD1, OAZ3, OTOP2, OXR1, PAQR9, PCNX2, PDILT, PEDS1-UBE2V1, PGM2, PHLDB2, PHPT1, PIK3C2G, PIK3R4, PLXDC2, POLE, PPL, PRDM6, PTEN, PXN, RETREG2, RETSAT, RNF20, RNF207, RNF214, RPL5, RPS24, RPUSD4, RUVBL1, SART1, SERPINH1, SERTAD4, SETD5, SETD9, SF3B1, SLC22A10, SLC24A4, SLC5A2, SLIT3, SMAD2, SMARCA2, SMURF2, SRRM2, SYBU, SYNE1, TAB2, TANC2, TBC1D20, TBX18, TBX5, TCF12, TMF1, TP53, TRMT9B, TSC22D2, UCHL3, USP46, UVSSA, VAT1L, ZC3H14, ZMYND19, ZNF407

Column: 41586_2025_9579_MOESM4_ESM.xlsx-Suppl_Table_S10-gene_name
Genes (145): ABCC3, ABI1, ACBD3, ADCY8, AGPAT5, AMBRA1, ANK2, ASXL1, ATP6V0D2, BAG6, BRD8, CA13, CARD14, CATSPERG, CCSER1, CD1C, CDC27, CDK13, CHAMP1, CHAT, CHD7, COL15A1, COL4A3, COPB2, CREBBP, CSMD3, CTNNB1, CTNNBIP1, CTR9, CUL3, CYP2C9, DARS1, DENND2B, DNM1L, DOCK3, DYNC1LI1, EDNRA, EEA1, ELL2, ELN, EP400, EVC2, EVX1, FAT2, FCAR, FEZ1, FMNL1, FOXM1, FRY, GATA4, GATA6, GET3, GLT1D1, GREB1L, GRIK5, GTPBP4, HDAC7, HK1, IL11, INPP5F, IQCB1, ITPRID1, JAG1, KCNJ5, KDM5B, KLF2, KMT2D, LCP1, LHX2, LIG1, MAP3K19, MAVS, MCFD2, MEA1, MED20, MKRN2, MX1, MYH6, NAA15, NIN, NOD1, NOTCH1, NR2F2, NSD1, OAZ3, OTOP2, OXR1, PAK6, PAQR9, PCNX2, PDILT, PEDS1-UBE2V1, PGM2, PHLDB2, PHPT1, PIK3C2G, PIK3R4, PLXDC2, POLE, PPL, PRDM6, PTEN, PXN, RETREG2, RETSAT, RNF20, RNF207, RNF214, RPL5, RPS24, RPUSD4, RUVBL1, SART1, SERPINH1, SERTAD4, SETD5, SETD9, SF3B1, SLC22A10, SLC24A4, SLC5A2, SLIT3, SMAD2, SMARCA2, SMURF2, SRRM2, SYBU, SYNE1, TAB2, TANC2, TBC1D20, TBX18, TBX5, TCF12, TMF1, TP53, TRMT9B, TSC22D2, UCHL3, USP46, UVSSA, VAT1L, ZC3H14, ZMYND19, ZNF407

Column: 41586_2025_9579_MOESM4_ESM.xlsx-Suppl_Table_S11-gene_name
Genes (18): BRAF, CDK13, CERT1, CSNK2A1, CTBP1, FGFR3, GNB1, GRIN2B, MAP2K1, MTOR, PACS1, PACS2, PPP1CB, PPP2R5D, PSMC5, PTPN11, SHOC2, SMAD4

Column: 41586_2025_9579_MOESM4_ESM.xlsx-Suppl_Tab_S13-Gene
Genes (37): ARID1B, BCAS3, BRAF, CDK13, CERT1, CSNK2A1, CTBP1, CTNNB1, DYRK1B, FGFR3, FOXG1, G3BP1, GIGYF1, GNB1, GRIN2B, KDM5B, MAP2K1, MIB1, MTOR, NARS1, NF1, PACS1, PACS2, PPP1CB, PPP2R5D, PSMC5, PTEN, PTPN11, PURA, SALL3, SHOC2, SKI, SMAD4, SMAD6, SPRY2, TCF7L2, TNPO3

Column: 41586_2025_9579_MOESM4_ESM.xlsx-Suppl_Tab_S19-ENS_ID; 41586_2025_9579_MOESM4_ESM.xlsx-Suppl_Tab_S19-Gene_ID
Genes (952): A1CF, ABCA1, ABCA12, ABCA13, ABCA4, ABCA9, ABCB1, ABCB5, ABCC5, ABCD3, ABI3BP, ABL2, ACACA, ACACB, ACAD10, ACIN1, ACTN3, ACTR8, ADAMTS18, ADAMTS19, ADAMTS20, ADAMTS9, ADAMTSL1, ADCY10, ADGB, ADGRB3, ADGRL2, ADGRL3, ADGRV1, AFDN, AFG3L2, AGBL5, AGL, AGO1, AGTPBP1, AHCTF1, AHI1, AKAP13, AKAP6, AKAP9, ALMS1, ALS2, ANK1, ANK2, ANK3, ANKHD1, ANKRD11, ANKRD12, ANKRD17, ANKRD50, ANKZF1, ANO4, AP1G1, APC, APOB, AQR, ARAP2, ARAP3, ARFGEF1, ARFGEF2, ARFGEF3, ARHGAP29, ARHGAP32, ARHGAP33, ARHGAP35, ARHGAP42, ARHGEF11, ARHGEF12, ARHGEF17, ARHGEF2, ARHGEF28, ARHGEF40, ARID1A, ARID1B, ARID4A, ASCC3, ASH1L, ASPM, ASXL1, ASXL3, ATAD2, ATAD2B, ATF7IP, ATG2A, ATG2B, ATM, ATOSA, ATP10B, ATP10D, ATP8A1, ATR, ATRN, BAHD1, BAZ1A, BAZ1B, BAZ2A, BAZ2B, BBS2, BCAS3, BDP1, BIRC6, BLTP1, BLTP2, BMPR2, BNC2, BPTF, BRAF, BRF2, BRWD1, BSN, BTAF1, BTBD7, BTRC, C1orf167, C2CD3, CACNA1A, CACNA1D, CACNA1E, CACNA1G, CAD, CAMTA2, CARD11, CARMIL2, CARMIL3, CBL, CC2D2A, CCAR1, CCDC150, CCDC171, CCDC180, CCDC88A, CDC42BPA, CDC42BPB, CDC5L, CDH6, CDK12, CDK13, CECR2, CELSR2, CELSR3, CENPE, CENPF, CEP112, CEP128, CEP135, CEP192, CEP250, CEP290, CEP295, CEP350, CFAP44, CFAP46, CFAP54, CFAP57, CFAP74, CGN, CHD1, CHD2, CHD3, CHD4, CHD6, CHD7, CHD8, CHD9, CHPF2, CHTOP, CILK1, CILP2, CIT, CKAP5, CLASP1, CLASP2, CLK2, CLSPN, CLTC, CNOT1, CNTNAP1, CNTNAP5, CNTRL, COL11A2, COL12A1, COL14A1, COL16A1, COL17A1, COL1A1, COL22A1, COL3A1, COL5A2, COL5A3, COL6A3, COL6A5, COL6A6, COL7A1, COL9A3, COPA, CPAMD8, CPAP, CPLANE1, CPSF6, CREBBP, CRNKL1, CROT, CRYBG1, CSMD1, CSMD2, CSMD3, CSNK1G1, CSNK2A1, CSPP1, CTNND2, CUBN, CUL1, CUL7, CUL9, DAAM1, DCAF1, DCAF5, DCAF6, DCC, DCHS1, DCLK1, DCTN1, DDX23, DDX42, DDX46, DDX47, DDX50, DDX60, DENND2B, DEPDC5, DGKH, DHX15, DHX16, DHX29, DHX30, DHX36, DHX38, DHX57, DHX8, DHX9, DICER1, DIDO1, DIP2B, DIP2C, DLC1, DMBT1, DMXL1, DMXL2, DNAH1, DNAH10, DNAH11, DNAH12, DNAH14, DNAH17, DNAH2, DNAH3, DNAH5, DNAH6, DNAH7, DNAH8, DNAH9, DNAJC13, DNHD1, DNMBP, DNMT3B, DOCK1, DOCK10, DOCK3, DOCK4, DOCK5, DOCK7, DOCK9, DOP1A, DQX1, DROSHA, DSCAM, DSCAML1, DSG1, DSP, DST, DYNC1H1, DYNC2H1, DYNC2I1, ECPAS, EGF, EHBP1, EHBP1L1, EHMT1, EHMT2, EIF2AK4, EIF3A, EIF4ENIF1, EIF4G1, EIF4G3, ELOA, EMC1, EML4, EML5, EML6, ENTPD4, ENTPD7, EP300, EP400, EPC1, EPG5, EPHA3, EPHA4, EPX, ERBB3, ERBB4, ERBIN, ERC1, ERC2, ERCC6, ESPL1, ESYT1, EVPL, F5, FAM135B, FAM13A, FANCM, FASN, FAT1, FAT2, FAT3, FAT4, FBN1, FBN2, FBN3, FBXL2, FBXO38, FER1L5, FHIP1B, FHOD3, FILIP1, FIP1L1, FLNB, FN1, FNDC1, FNDC3B, FNIP1, FRAS1, FREM2, FRY, FRYL, FSIP2, FUT8, FXR2, GANAB, GAPVD1, GBF1, GCN1, GIGYF2, GLG1, GOLGA4, GOLGA5, GOLGB1, GPAM, GPATCH1, GPATCH8, GPR179, GREB1L, GRID2, GTF3C1, GTF3C2, HEATR5A, HEATR5B, HECTD1, HECTD4, HECW1, HECW2, HELLS, HELZ, HEPHL1, HERC1, HERC2, HGF, HIVEP1, HIVEP2, HIVEP3, HMCN1, HNRNPUL1, HNRNPUL2, HSPG2, HTT, IFT172, IGSF10, IGSF9, IGSF9B, IKBKB, INO80, INPP5F, INSR, INTS2, IQGAP1, IQGAP3, IREB2, ITGA10, ITPR1, ITPR2, ITSN1, ITSN2, KALRN, KANSL1, KAT6A, KAT6B, KATNIP, KCNH7, KCNQ5, KCNT2, KCP, KDM2A, KDM3A, KDM3B, KDM5A, KDM5B, KIAA0753, KIDINS220, KIF12, KIF13A, KIF13B, KIF1B, KIF1C, KIF20B, KIF21A, KIF21B, KIF23, KIF26A, KIF7, KMT2A, KMT2B, KMT2C, KMT2D, LAMA1, LAMA2, LAMA3, LAMA5, LAMB1, LAMB2, LAMC2, LARP1, LARP1B, LATS1, LCORL, LENG8, LIG3, LIMCH1, LMO7, LOXHD1, LPA, LRBA, LRP1, LRP1B, LRP2, LRP6, LRRFIP2, LRRIQ1, LRRK2, LRTM3, LUC7L3, LUZP1, LYST, LZTS2, MACF1, MADD, MAGI1, MAGI3, MAN2A1, MAN2A2, MAP1B, MAP3K13, MAP3K4, MAP4K4, MAPKBP1, MARCHF6, MARK1, MAST2, MAST4, MCM3, MDN1, MED12L, MED23, MEGF8, MET, MFAP1, MGA, MIB1, MICAL3, MINK1, MIOS, MON2, MPDZ, MPRIP, MROH1, MSH5, MSH6, MTCL1, MTCL2, MTMR2, MTOR, MYCBP2, MYH10, MYH14, MYH3, MYH4, MYO10, MYO15A, MYO16, MYO18A, MYO18B, MYO1A, MYO1B, MYO1D, MYO1F, MYO3B, MYO5A, MYO5C, MYO6, MYO7A, MYO7B, MYO9A, MYOF, MYOM1, MYOM2, MYOM3, NAA25, NALCN, NARS1, NAV3, NBAS, NBEA, NBEAL1, NBEAL2, NCAPD2, NCKAP5, NCKAP5L, NCOA3, NCOA5, NCOR1, NCOR2, NEB, NEDD4L, NEK1, NEK4, NEO1, NF1, NFATC3, NHSL1, NIBAN2, NID1, NIN, NIPBL, NKTR, NOS1, NPR2, NRXN1, NSD1, NSD3, NUMA1, NUP160, NUP205, NUP210L, NUP98, NVL, NXF1, OBSCN, OBSL1, OPA1, ORC1, OTOF, OTOG, OTOGL, PALLD, PARD3, PARD3B, PATL1, PAXBP1, PBRM1, PCDH15, PCDHGC4, PCF11, PCLO, PCM1, PCNT, PCNX1, PCNX2, PCSK5, PDCD11, PDZD2, PDZRN4, PEAK1, PEX1, PFAS, PHF14, PHF3, PHIP, PHLDB1, PHLPP2, PHRF1, PI4KB, PIEZO2, PIK3C2A, PIK3C2B, PIK3CA, PIK3CB, PIK3R1, PIK3R4, PIKFYVE, PKD1L1, PKD1L2, PKD2, PKHD1, PKHD1L1, PKP4, PLB1, PLCB4, PLCE1, PLCG1, PLCH1, PLEC, PLEKHA5, PLEKHA7, PLEKHG2, PLEKHG4, PLEKHG6, PNISR, POGZ, POLE, POLQ, POLR1A, POLR2A, POLR3A, POLR3B, POP1, PPFIA1, PPFIA2, PPIP5K2, PPP1R10, PPP1R12A, PPP1R21, PPRC1, PRC1, PRDM2, PRKDC, PRP4K, PRPF3, PRPF38B, PRPF8, PRR14L, PRRC2A, PRRC2B, PRRC2C, PRUNE2, PRX, PSME4, PTPN13, PTPN14, PTPN21, PTPN3, PTPRB, PTPRK, PTPRM, PTPRS, PTPRT, PXDNL, RAD50, RALGAPA2, RAPGEF2, RAPGEF3, RAPGEF4, RAPGEF6, RASA1, RASGRF2, RBBP6, RBM25, RBM26, RBM27, RBM39, RBM5, RBM6, RBSN, RC3H1, RC3H2, RELN, REV3L, RGL2, RGS12, RGS9, RIC1, RICTOR, RIMS1, RIMS2, RLF, RNF19A, RNF20, RNF213, RNF40, RNF6, ROBO1, ROBO2, ROCK1, ROCK2, RPGRIP1, RPGRIP1L, RRP12, RSF1, RTL1, RTTN, RUSC2, RYR1, RYR2, RYR3, SACK1B, SACS, SAP130, SBF2, SBNO1, SCAF4, SCAF8, SCAPER, SCN10A, SCN11A, SCN1A, SCN2A, SCN3A, SCN8A, SCUBE3, SDK2, SEC23B, SENP1, SENP6, SEPTIN4, SETD1B, SETD2, SETD5, SETDB1, SETX, SF3B1, SF3B3, SFI1, SH3D19, SHANK1, SHANK2, SHPRH, SHROOM3, SIGLEC1, SIN3A, SIPA1L1, SIPA1L2, SIPA1L3, SLC12A6, SLC9A2, SLIT3, SLTM, SMARCA2, SMARCA4, SMARCA5, SMARCC1, SMARCC2, SMC1B, SMC3, SMC5, SMC6, SMCHD1, SMG1, SMG6, SMG8, SMTN, SMURF2, SND1, SNRNP200, SNRNP70, SON, SORBS1, SORL1, SOS1, SOS2, SPATA31H1, SPECC1L, SPEF2, SPEG, SPEN, SPINK5, SPTA1, SPTAN1, SPTBN2, SPTBN5, SPTY2D1, SRCAP, SRRM1, SRRM2, SRSF4, SSH2, STAB1, STAB2, STAG1, STARD9, SUGP2, SUPT16H, SUPT6H, SVEP1, SVIL, SYNE1, SYNE2, SYNGAP1, SYNJ1, SYNPO2, SZT2, TAF1L, TANC1, TANC2, TAOK1, TASOR, TBC1D1, TBC1D8, TCERG1, TECTA, TENM2, TENM3, TENM4, TEP1, TET1, TEX10, TEX2, TG, THBS3, THRAP3, THSD7A, THSD7B, TIAM1, TIAM2, TICRR, TIMELESS, TJP1, TJP2, TJP3, TLL1, TLN1, TLN2, TMEM131, TNIK, TNPO3, TNR, TNRC6B, TNS1, TNXB, TOP2A, TOPAZ1, TOPORS, TP53BP1, TPR, TRA2A, TRAK2, TRANK1, TRAPPC8, TRIM37, TRIO, TRIOBP, TRIP11, TRIP12, TRPM3, TRPM6, TRPM7, TRRAP, TSGA10, TSPOAP1, TTBK2, TTC28, TTC3, TTF2, TTLL13, TTLL4, TTLL5, TTLL7, TTN, TUBGCP3, TUT4, U2SURP, UBE3C, UBR2, UBR4, UBR5, UNC13B, UNC13C, UNC79, UNC80, UPF2, URB1, USH2A, USP21, USP24, USP25, USP28, USP34, USP54, USP7, UTRN, VARS2, VCL, VIPAS39, VIRMA, VPS13A, VPS13B, VPS13C, VPS13D, VWA5B1, VWA8, VWCE, WAPL, WASHC4, WASHC5, WDFY3, WDR33, WDR35, WDR64, WDR7, WDR87, WIZ, WNK1, XIRP2, XPO4, XPO5, XPO7, XRN1, YLPM1, YTHDC1, YTHDC2, ZBTB11, ZC3H13, ZC3H18, ZC3H4, ZFC3H1, ZFHX2, ZFHX3, ZFHX4, ZFR, ZKSCAN2, ZMYM2, ZMYM4, ZNF106, ZNF142, ZNF292, ZNF318, ZNF462, ZNF469, ZNF638, ZNF646, ZNFX1, ZSWIM5, ZSWIM8, ZZEF1, ZZZ3
